Paper: PMC9558649 (part 2 of 2)
Source: Rummagene, which extracts columns of genes from supplementary tables. Genes are given as human symbols even where the study used another organism, and not in the table's order.

Column: mmc1.xlsx-3h_infect_v_3h_mock_SIG-ensembl_gene_id
Caption: Data | Supplemental File 1Lists of differentially regulated genes at each time-point (1–12 h infected vs control)
Genes (1206): HECTD4, IPO4, AARS2, HOXB5, NISCH, BTF3, ARHGEF2, ULK1, EPHA2, TSG101, C1GALT1C1, SKI, ABCC10, CEP70, TMEM47, NXF1, UBAP2, MRPL42, HSP90B1, RTCB, PTK7, PSMB7, KHDC4, ZNF587, CEP164, TXNL1, CUL7, LSM5, NOL9, CTSC, PSMC6, ABI1, GCSH, SEC11A, PSMA2, TNRC6B, BTG1, DNAJA1, NOP2, SNRNP27, CGN, SPTAN1, AHNAK2, PTP4A2, TLN1, THAP1, NSA2, RHBDF1, HSF4, OSTC, CRYZ, S100P, NQO1, AREG, CNBP, COX7B, PPP6R2, HCFC1, CBX3, THRAP3, MRPL22, PHAX, RARS1, ETV5, RSRP1, UBE2D3, TP53BP1, MYH10, FHOD1, CHMP2B, DNAJB6, LAMB2, VPS13A, TNK1, NKTR, SEPHS2, HSP90AB1, PLCB3, PLCG1, LSM3, POR, GON4L, RWDD4, SRRM2, FANCD2, RAD54L, TCF25, C12orf75, TIMMDC1, ITPR3, ESF1, SUMO1, HNRNPH3, SMS, CHMP1B, NPM1, SOX13, MYH9, MYBBP1A, TAC1, CCZ1B, ATAD1, SS18L1, ASB9, CD47, PRDM15, ENOPH1, PDHX, YBX1, CAPZA1, ZNF512B, POGZ, RAB7A, PFAS, PBK, COMMD8, C1D, EML3, ITGA3, CLCN7, CBFA2T2, ATP6AP2, GTF3C6, YWHAQ, ADGRF1, SMARCA4, NACA, MPZL2, SPTBN1, CDC42SE2, EVPL, RAD51AP1, VCL, ZDHHC8, ABCC3, USP1, STK32A, AHNAK, ACBD4, CC2D1A, HERC1, PHF8, GDE1, PAQR6, ARL6IP5, UCKL1, WDR97, ATP5PB, NADSYN1, RNF11, PSMC1, PPP2CA, CCNC, TFPI2, TMX4, GGA3, CLTRN, ANKRD52, C6orf132, KNL1, RPL7L1, PC, GTF2F2, IFIT3, FAM156B, KDM6B, TPT1, RPS3A, DCTN1, URB1, BCORL1, ZNRF2, POLR1A, CA12, STK26, TMEM123, SF3B3, EEF1A1, NDUFB5, C6orf141, GPBP1, ARAP1, AMDHD2, VPS29, HNRNPC, DLG5, VRK1, FCHSD1, PPP2CB, PDHB, SH2B1, TELO2, SERP1, TRIM41, SNRPG, KRTAP2-3, TEPSIN, SYNGAP1, CDH1, ACP1, SNX2, BEX5, NXT2, NUMA1, CISD1, EDC4, EBNA1BP2, DDX17, C1QBP, CTSV, RARRES1, ZMIZ2, RPS23, DDX51, ZNF789, SLC30A9, MRPL13, ARHGAP33, HS3ST1, E4F1, WDR55, RBM6, ARL14, RPS27A, PPP1CB, MDGA1, ARMC5, EIF2A, SMTN, ERH, DYNC1H1, TBL3, HUWE1, LIG1, PLA2G6, AP5Z1, GNAI3, HDHD3, SLC12A7, GBA2, SCCPDH, IFT122, AK2, IGSF9B, PSMD12, PRPF8, UBE2N, ALDH3A2, YLPM1, ARL6IP1, MTOR, OLA1, MRPL1, RPF1, ANP32B, MRPL15, CTDSPL2, RPL23, C21orf58, F3, PCNT, NDFIP1, NOTCH1, PLXNB1, NFATC2IP, BNIP3L, LETMD1, RAI1, NHSL1, DCDC2, ARF1, ZNF300, NCOA5, PLAU, FOXK1, MCUB, SUB1, ABCA7, KDELR2, UQCRB, CCNF, NCAPD3, ATG16L2, RBM3, CLTCL1, MORC2, TIPRL, BZW1, FAM107B, CCT2, EME2, AGRN, CRTC1, CDH3, VBP1, ERF, UFC1, NOXA1, OGT, GRIPAP1, NDUFB4, TRIP4, KMT2A, UBXN11, CORO7, RALBP1, ARHGAP1, DENND4B, CCDC120, IQGAP3, ZFAND1, HMGN2, EIF1AX, RHPN1, CXCL5, PIF1, SIN3B, MUC5AC, CAMLG, ENGASE, MACROD2, CTSL, EP400, PAPOLA, PPIG, ANKRD36, NLRP2, AMOTL2, LTB4R, CELF1, NOL6, GCKR, LSM1, TRABD, SNRNP70, CDC42SE1, SQOR, SPPL2B, COL18A1, OSBPL3, DPM1, ILF2, MAD2L1, SARAF, NT5DC3, UBAP2L, CHURC1, FAM174A, POLR1G, ATXN2, TPD52, CHMP4B, TMED5, ITM2B, COL12A1, HSBP1, UBR4, LDHB, CDK11A, CCDC152, TMEM120B, MINK1, HIP1R, ANO9, UBE2B, SNRNP200, PSMD4, EMG1, ACAA2, HMCES, RIMKLB, HMGN5, NAA50, JRK, MTCL2, MOB4, MGST1, H3-3A, UXS1, EIF2S1, SARNP, EEF1B2, PYGB, MED12, CHCHD2, UGP2, HIGD1A, NDOR1, ARV1, TMCO1, RAPGEFL1, UQCRH, CISD2, TRMU, CHD7, RSKR, GTPBP4, FBXL6, TMBIM6, DVL3, HMGN3, ZNF692, STARD3NL, RNF207, GAK, TWF1, TPGS2, RPL39L, HK2, GSAP, SYAP1, SLC25A29, PRKDC, TXNDC9, MMADHC, ZNF839, HPRT1, GPR160, SH3BGRL, GABARAPL1, PLK2, PSMA4, MGRN1, BCL9L, KRR1, SCAF4, SCAF1, HMGB1, AP1G2, LPIN3, CYRIB, SRSF3, HNRNPA1, DOT1L, IGBP1, SERINC1, ANXA2, HDAC4, CASP2, RPL22, LYZ, CNIH1, CLASP1, HDGFL3, YJU2B, POLE, ANP32E, KRT7, LARP1, UNC45A, IRF3, DIP2A, NMUR2, CHD4, PSMC2, PPIL2, TACSTD2, PRRC2C, FCF1, PDIA6, DHX30, WDR27, ENSA, AKAP13, TMEM59, MKI67, ACAP3, PHB1, DNM2, MZT1, NAT10, FLCN, MRTFA, PRDX4, KATNIP, TAF1C, HDAC10, CCN1, FN1, SZT2, RIPOR1, DBN1, PDCD11, TROAP, PON2, FAM3C, VPS53, MRFAP1L1, MOGS, CCDC57, CUL9, HOXB6, MICALL2, RTL10, NAA40, GATD1, CCAR2, TMED7, GSN, MROH6, D2HGDH, MYCBP, LRCH3, SSR3, MDN1, STAT2, MUS81, PFDN2, ZNF746, ASXL1, RPL5, SGSM3, CKS2, CENPW, TRPC4AP, CD164, FANCA, SEMA7A, PSMD7, SKP1, TMEM45A, L3MBTL1, MED15, MBD2, GMNN, KIF18B, RPL17-C18orf32, VAPA, JUND, FLNA, PLS3, UGT1A6, ADH5, TSPAN8, PRDX3, PILRB, MESD, SEC61G, MORF4L1, TMEM50A, PLCB2, DYNC2H1, PTGES3, CIAO2A, RPL7, EID1, CROCC, PHLDB1, RIDA, BRIX1, UBA7, TMED10, MST1R, SAFB, LACTB2, SYMPK, NPHP3, CCNL2, ABRACL, HNRNPH2, CDK10, LTB4R2, BCAS2, MEPCE, DDX11, WNK2, CASKIN2, DDX1, ZSWIM8, TCF7L2, SLC26A6, TUFT1, POLG, PSMD14, ANAPC13, USP19, PARL, CPT1B, PPIA, LENG8, LAMB3, RGL3, PDIA4, COX7C, RBBP8, PHRF1, TSC2, COPG1, MTHFD1, CHERP, GIT2, BAIAP2L2, PRDX1, MYL12A, RRP12, ASAH1, RECQL4, FLII, HOXB7, ACTN4, PSME2, ITM2A, ACTR10, NDUFAF3, ATP5PD, DNMT1, UQCC1, CALM2, APIP, MYADM, TMEM63A, EPCAM, C11orf58, ATN1, PWWP3A, EME1, HKDC1, RAP1B, PSAP, ATXN2L, DIMT1, PHYKPL, ANAPC2, NDUFS4, NEB, ANKZF1, UCHL3, SEC16A, NCKAP5L, ILF3, POMP, HSP90AA1, ACTR3, TTC14, SRP19, SPATS2L, DCPH1, TAX1BP1, NR1D1, PI4KA, SRSF4, DHX57, NUP214, SNX1, ARHGEF1, NIPSNAP2, FAM227A, COPS2, BAZ2B, RECQL5, CALCOCO1, SRRM1, ALS2CL, RCC2, CHCHD3, COL8A1, NCOA7, CHKB, SCOC, ECHDC1, OTUB2, NAP1L1, CYCS, IGF2R, EIF4H, PPP1R13L, ORC2, HNMT, CIC, SMARCE1, RTN4, MAN2C1, MRPL47, OAT, MTMR6, CTSS, TDP2, TBC1D24, TEP1, MCTS1, SF1, GIGYF1, PDPR, LZTR1, CEP55, SPICE1, WIPF2, CCDC144A, COX20, KLHL17, CNN2, CASP3, COXFA4L3, FNBP4, ARID1A, LAPTM4A, CDK5RAP3, ACOT1, VPS16, SH3TC2, UBE2A, GLIPR1, TSC1, VCAN, TMX1, SPCS1, MIA3, RAB13, FLYWCH1, STK10, CTC1, SLX4, CALM1, CAPRIN2, SOX9, COL7A1, MPC2, UQCRFS1, FBF1, PSMA6, INTS11, MYL12B, CNOT12, PTPN23, S100A10, IL18BP, RNF213, DARS1, SEC24C, ANXA7, HID1, SUGP2, ANP32A, FASTKD4, MYH14, UBA1, RSAD1, CPSF1, SLC12A4, DNAJC8, NEIL1, LXN, ZHX2, H2AZ2, EIF4G1, FCSK, C3, ETFA, BAHD1, GALNT3, CEP131, GCN1, CLCN6, METAP2, CDK1, GBP3, BAG6, INTS1, NUP35, MAGT1, TIMM17A, RBM14, ARAP3, SEC62, LUC7L, PLEKHG3, DPYSL2, STAT6, INPP5B, RNF123, HEATR1, ATXN10, KCNK1, PFKM, TCN1, NUCB2, DNM1, CAD, NFAT5, PLEKHG2, CCDC9B, BICDL2, TMEM14B, SMIM30, ANXA1, COMMD10, RPL6, HAT1, MYOF, SAP18, MDH1, SUCLG1, PSMD10, CAPN1, PCNA, EMC1, CCDC14, PRMT2IP, RHOT2, VPS13C, OCIAD2, VTI1B, PPP1R16A, RCN2, KIF12, LMO4, PAIP1, TCOF1, LARP4B, MMP7, WDR81, ABCC5, MAT2A, JMJD7-PLA2G4B, UBA3, ZC3H15, SULT1A1, INPPL1, CYLD, CAV2, EPS8L2, KRABD1, LRP1, CYB5A, SNRPD3, PHKA2, FMNL2, LPCAT4, TMEM230, ARL1, OSBPL7, RAB9A, PAPSS1, CAPN8, NPR2, MED21, SRP9, SMARCC2, STRAP, CRTC2, RCN1, ANXA3, CRELD1, GHITM, TYK2, EPHA1, PMAIP1, SRP14, COX7A2L, PRPF40B, HNRNPAB, RPL34, TTLL4, ARFGAP1, THBS1, MRPL3, TPCN1, DNAJB11, ZNF267, POLD1, EIF3H, SVIP, STK36, RPL31, FRMD5, PSMA1, AMBRA1, IGHMBP2, UPF1, ZBTB40, TSPAN13, SCP2, PLA2G4A, GLO1, FHIP1B, NDUFV2, CD59, SHROOM1, TBC1D15, CHD8, MAP3K6, WDR91, EIF3E, SLC1A5, AARS1, CENPN, UBE2O, KDM5C, COX5A, NAMPT, TMED9, SSH3, YJEFN3, SNAPC4, ANKHD1, DEK, BCCIP, GDI1, FASN, SSB, PCED1A, DNAH1, IKBKB, USP54, DMAP1, ZFC3H1, SUMO2, TUBGCP6, TRIM11, ZC3H4, AMPD2, HADH, SPG11, ACAD10, PKM, HMGB2, LDLR, SDHD, GTF3C1, GSDMD, KRT23, PCLAF, ALDH6A1, SRRT, PKD1, RPL26, CARD8, PSMB1, PLEKHH2, NDUFS5, OPTN, ATP13A1, DNAJC9, REEP5, ZRANB2, MICAL1, PROSER3, MDM4, CNOT7, PRSS53, LYRM2, CYTH2, GGA1, DNHD1, RAB11A, PDCD10, CENPU, CREG1, COX16, TMED2, CAPN15, NPIPB13, TXLNA, SLBP, BACE2, ACSF3, PABPC1L, PRKCSH, ZNF598, DBF4B, GPATCH2, HEXIM1, CKS1B, EEF2K, WDR6, RPS27L, SNRPD1, RTKN, CHCHD1, HEXB, LMF2, ACCS, ZMYM3, EPPK1, LSM6, ATP1B3, PCNP, MRNIP, ODAM, RAB1A, ASF1A, SEPTIN2, PIEZO1, TOMM20, BTAF1, CLBA1, NPIPB5, NCAPD2, B2M, MVP, SPP1, XRCC4, CXCL6, HACD3, TAOK2, PXN, OBSL1, SLC25A37, SPTBN2, MED25, ALG5, HSPE1, TXN, PAICS, PELP1, TCEAL9, MOV10, ITGB4, PPA2, RDH13, HADHA, ATG3, NUDCD1, DLD, TRAF5, TMC4, SLU7, FLNB, CIT, FZR1, UMPS, SLC12A9, CHTF18, TSPAN3, TRIM66, ZGPAT, OSER1, CYSTM1, MLLT3, GOLGA8A, CLSTN3, CXADR, SLC37A4, KCP, RPS20, ALPK3, HMMR, PGK1, BTG3, AGAP9, SUPT5H, TRIM3, CLUH, ZC3H18, MAFF, TMEM14C, MED24, MRPS22, TNRC18, LAMA5, WDR62, SETD1B, POLR2A, HSPG2, SETDB1, CHMP5, CBX6, SNX4, WDR90, CC2D1B, DHFR, GEMIN4, SETD5, SERPINB1, TMEM126A, SELENOT, PPP1R13B, SFI1, PASK, FBRS, RHEB, LLGL2, USP20, MAPK8IP3, PPA1, TSEN15, MRPS23, SPG7, IL18, SFPQ, MEF2A, H3-3B, CSAD, CENPT, SDCBP, NDUFC2, GBF1, STK11IP, PPRC1, CMTM6, ENY2, PDCD5, PGRMC1, TAF4, GPI, KRT8, H2AZ1, POLM, LRRC40, CCDC93, GPX1, TRIM28, DBI, ESRP2, ARPC3, PLXNB3, PRPF18, STMN1, LDHA, ABCD4, NPIPA5, RPS4X, BIRC6, DDX24, RTTN, CCNL1, MCOLN3, ZCCHC8, MTMR11, CNN3, CLCN2, HDAC7, SRI, THOC7, SUPT6H, PNKP, POLRMT, DHX34, ACTL6A, ARL6IP6, TPD52L2, SOD1, BRD4, UBE2T, PAN2, AP3M2, MELTF, NFX1, PPIP5K1, PLXNA3, TNK2, JPT2, PRPF3, NDUFA5, RSL24D1, ELOVL6, ESPL1, ARF4, RTRAF, NDFIP2, USP11, ATP5F1C, GABRE, GGH, DCAF13, RPL36AL, ID3, RTEL1, MSN, MAP1B, PLSCR1, EHD2, CDK2AP1, PSMA3, MSTO1, DNAAF9, PPOX, IGF2BP1, AP3S1, RAB2A, FAM193B, SVIL, RPL4, ZNF276, CAPZA2, GSDMB, DPY30, TNPO2, ANKRD13D, RNF13, THADA, IER3IP1, INF2, NFE2L3, BRD9, ADI1, BRAT1, CACYBP, TICRR, F2RL1, SLC25A46, RRAS2, ACIN1, DAG1, MAP4, VAMP7, FBXL18, GAPVD1, TTLL3, SAV1, ARPC5, NBEAL2, PRKCG, SELENOF, COXFA4, NEURL4

Column: mmc1.xlsx-3h_infect_v_3h_mock_SIG-hgnc_symbol
Caption: Data | Supplemental File 1Lists of differentially regulated genes at each time-point (1–12 h infected vs control)
Genes (1216): CYCS, CEP55, MRPL1, MYH9, TSEN15, UBA3, PAICS, ARL6IP6, PSMA2, PLK2, PLXNA3, EME2, TMEM14C, TPD52, PGRMC1, GATD1, CIT, RAB1A, CIC, F2RL1, SMS, RSKR, TFPI2, PASK, NDUFB4, HNRNPAB, ERF, STARD3NL, ANP32B, GPBP1, TRIM28, UQCRFS1, SLC30A9, DNM2, DIMT1, SPICE1, PFDN2, EIF1AX, MVP, COPG1, SMARCE1, DDX24, MYADM, CELF1, KCNK1, RAPGEFL1, SOX9, VAPA, SMARCA4, ACAD10, CDH3, CLUH, TIMM17A, TAX1BP1, MED24, PSMD14, HACD3, NDUFA5, FZR1, CPSF1, PSMC2, EEF1A1, ACCS, DPM1, SEC61G, SLX4, EMG1, CCT2, CYB5A, GLIPR1, GLO1, SS18L1, KATNIP, PRPF40B, COX5A, SUMO2, SMARCC2, TRIM11, TYK2, FCHSD1, TRIM3, GABARAPL1, TAC1, RHPN1, EID1, HMGN3, CENPW, COMMD8, B2M, MRPL15, GSDMD, KDM6B, TMEM230, SERPINB1, KRTAP2-3, BAZ2B, AHNAK, ARID1A, MLLT3, RAB2A, RSRP1, BCCIP, PSMC1, NADSYN1, NOP2, DDX17, COX7B, REEP5, ARL6IP1, COL12A1, ALDH3A2, FLNB, ZBTB40, BIRC6, ANP32E, FCSK, CAPN15, LETMD1, TXN, PTGES3, RPL22, ZCCHC8, CDK2AP1, CDC42SE2, EIF2S1, MED15, CLCN6, CROCC, SF3B3, NR1D1, SRRM1, PILRB, RIPOR1, DMAP1, NFE2L3, LMO4, SOD1, TUBGCP6, DCTN1, CDC42SE1, POLM, ATP5F1C, CTC1, BRAT1, RPS4X, PRPF18, INPPL1, SRRM2, UCHL3, RARRES1, SPTBN1, HNRNPH2, ARL14, UBAP2L, MDH1, DYNC1H1, NUCB2, ZNF839, MED21, DDX1, INTS3, DLG5, AK2, GEMIN4, SAFB, VCL, CYLD, SUPT6H, GAK, HADHA, ZDHHC8, PSAP, FLNA, CLTCL1, SCCPDH, HUWE1, TAPBP, FAM227A, CPT1B, ACAA2, SNAPC4, SKIC2, TRABD, HSBP1, LRP1, ASF1A, STK11IP, RPL17-C18orf32, GCSH, CCZ1B, GON4L, KRT7, PABPC1L, ARHGEF1, PFKM, TAF1C, SNX1, MGRN1, COX16, MAD2L1, MRNIP, HDGFL3, TNK2, RAB13, SF1, PDCD5, TROAP, S100A10, PLA2G6, ARHGAP33, RBM14, BRD4, PCNT, SCOC, SULT1A1, PPOX, DCDC2, DAG1, COX7A2L, CEP70, D2HGDH, RAI1, TSG101, CNBP, TICRR, RALBP1, HMGB1, KDELR2, SCAF1, SLU7, CAD, PKM, CHTF18, SNRPD1, GOLGA8A, ODAM, TCN1, PSMA4, MYH10, TLN1, JUND, RPL6, RPS27L, TACSTD2, YBX1, PRMT2IP, ZRANB2, SRP14, FMNL2, MICAL1, HDAC7, OAT, MZT1, CAMLG, CMTM6, PSMD10, DHX57, MTMR6, PSMD12, PDIA4, HSP90AB1, CASP3, NCOA5, BCORL1, MTCL2, S100P, DBN1, ABRACL, MORC2, ATP6AP2, RGL3, ADGRF1, NOXA1, TSC1, ATP13A1, NAMPT, CLSTN3, TPGS2, POR, PPP2CB, ARPC5, ASB9, SNRPD3, TMEM123, SLC37A4, MINK1, WIPF2, WDR62, PPP1R16A, EPPK1, ASXL1, PGK1, PPP1R13B, ERH, FAM156B, CHD8, TTC14, FAM193B, RAB7A, NPR2, SERP1, ATP5PD, CAPN8, CHURC1, KDM5C, COMMD10, PRPF3, LPCAT4, ZGPAT, EPHA2, SKI, TTLL3, TMX4, CUL9, SELENOT, ACAP3, TMEM50A, TRIP4, PAPOLA, GIGYF1, SEC16A, SUMO1, SH2B1, HSPG2, GBA2, NEIL1, UBR4, GSDMB, TNRC18, C1QBP, GBP3, FAM3C, PLEKHG3, NISCH, RPS23, BAG6, OSBPL3, HEXB, MTOR, ARMC5, CENPN, LSM6, ANO9, LYZ, UBE2A, LAMA5, LUC7L, PLCB3, NDUFS5, LSM1, HEATR1, ALPK3, ACTL6A, ZNF598, UQCRB, KRR1, SNRNP27, UBA7, MUC5AC, CLCN7, CUL7, SLBP, NCAPD2, FAM107B, NSA2, LAMB3, GSAP, SHROOM1, LRCH3, AMBRA1, INTS1, EME1, MEPCE, SAV1, C21orf58, COX20, NUMA1, ZMYM3, GIT2, KRABD1, OPTN, TPD52L2, ACTR10, ULK1, FLII, MORF4L1, CAPN1, PLEKHG2, ADH5, KHDC4, CHMP2B, WDR90, AP1G2, CA12, JRK, RAB11A, GRIPAP1, SVIP, SLC25A29, LDHA, NOL6, PSMA1, PON2, TMED2, SEMA7A, ECHDC1, RPL36AL, FRMD5, PKD1, POLRMT, EEF2K, HIGD1A, UBA1, PRDM15, AARS2, HK2, HCFC1, PPP6R2, SARAF, TMEM126A, ESF1, GPI, HMGN5, ANXA3, MEF2A, L3MBTL1, METAP2, EP400, BZW1, EPHA1, MYL12B, PC, PLA2G4A, EIF2A, SUB1, DNM1, CASKIN2, ACTR3, MAP4, MICALL2, PMAIP1, NQO1, TWF1, LIG1, TCEAL9, CHCHD3, ACSF3, RAP1B, ANKRD13D, SYMPK, HNRNPC, ZFAND1, AMDHD2, UGP2, IGSF9B, NUDCD1, PTP4A2, SYAP1, OGT, PPRC1, RNF207, GTF3C6, NACA, HID1, HSF4, THAP1, NMUR2, RAD54L, PLS3, ZMIZ2, PDIA6, NAA40, VPS13A, SRP19, SFPQ, TELO2, DCPH1, PXN, LSM5, MACROD2, LARP4B, ACOT1, PHRF1, PARL, CACYBP, UQCC1, LARP1, NLRP2, BTF3, DOT1L, PLCG1, POLE, KCP, GABRE, RRP12, KNL1, RPL34, CHD4, C6orf141, SOX13, INF2, MRPS22, CLBA1, CIAO2A, PSMD7, TCF25, ORC2, MOV10, CNIH1, SERINC1, PLXNB3, RPF1, MAT2A, SRI, FAM174A, IFT122, GGA1, UPF1, CRTC1, HNMT, ATAD1, PI4KA, TMED10, HNRNPA1, COXFA4L3, C1GALT1C1, ZC3H15, SLC25A37, PPP2CA, TSC2, POLR1G, GPATCH2, CENPT, HEXIM1, SRP9, POLD1, RRAS2, TRIM66, DPY30, NXF1, H3-3A, DNAJC8, LPIN3, POLG, TMEM45A, RIMKLB, ZC3H4, SH3BGRL, TPT1, CTSV, MRPL42, RPL31, RPS20, MELTF, SIN3B, SPG11, MCUB, SETDB1, CTSL, ZNF692, GPX1, PDHB, MST1R, CHERP, WDR81, VPS29, STK36, TMX1, SARNP, RPL39L, ARL6IP5, XRCC4, ENOPH1, TXNL1, CHMP5, CDK10, FANCA, RCN1, SCAF4, IER3IP1, RNF13, NPM1, NFATC2IP, GDE1, CKS1B, VTI1B, MAFF, PPIP5K1, LTB4R, RPS3A, NKTR, TNPO2, PNKP, CLK2, PLSCR1, ACIN1, DLD, USP19, RIDA, DNAJC9, NOL9, MRFAP1L1, UQCRH, RBM6, AREG, VPS53, TRIM41, CEP164, CTSS, SUGP2, PPA1, OSTC, NIPSNAP2, HSP90B1, MYL12A, PCLAF, RTCB, SAP18, SLC12A9, ARAP1, GTF2F2, ZFC3H1, ENGASE, MAN2C1, SETD1B, TBC1D15, TBC1D24, NAA50, TMEM63A, ARF4, SNX2, MAGT1, MESD, H2AZ1, NAP1L1, NDUFAF3, C12orf75, C6orf132, GATAD2B, PHYKPL, IQGAP3, RWDD4, RSAD1, ID3, NCKAP5L, GBF1, PIEZO1, MAPK8IP3, CCN1, SYNGAP1, CLCN2, NDFIP2, CD47, OCIAD2, ITPR3, NPIPB13, DHX30, AKAP13, RDH13, HMCES, ABCA7, MSH5, VPS16, CAPZA2, ESPL1, CREG1, ILF2, CCDC9B, IGHMBP2, CHKB, NHSL1, DYNC2H1, TMEM14B, PLEKHH2, FBXL18, DNMT1, FCF1, SPG7, FNBP4, HKDC1, LZTR1, PAN2, ANXA1, BCL9L, EIF4H, CCNL1, BNIP3L, SSB, C1D, STK32A, OBSL1, CNOT12, YLPM1, PLAU, GCKR, SNRNP70, ABCC3, FBXL6, DNAJB6, SH3TC2, HPRT1, TMED9, HAT1, KIF18B, ABCC5, PELP1, STRAP, BAIAP2L2, BRD9, ATXN2, ANXA7, FASTKD4, CALM2, C11orf58, ALS2CL, UBE2O, PCED1A, ZNF300, UBE2T, SETD5, RAD51AP1, NDUFS4, ALDH6A1, PRRC2C, DNAAF9, NCAPD3, ETFA, GALNT3, MDN1, LDHB, IL18, NT5DC3, GGA3, HDAC10, TMCO1, CD164, STAT2, ATG3, NFAT5, AGRN, CDK11A, ZNRF2, PROSER3, CHMP1B, RCN2, MRPS23, SELENOF, ASAH1, ATXN10, ZSWIM8, AMOTL2, RHOT2, VAMP7, DHX34, TRPC4AP, ACP1, MOB4, SPPL2B, ABCD4, SUCLG1, RPL4, MOGS, PHLDB1, MDGA1, USP54, SNRPG, AMPD2, TMEM120B, BEX5, RPL5, NUP214, CXCL6, ANAPC2, POMP, PDCD10, SPTAN1, CHCHD2, MROH6, EMC1, GCN1, CYTH2, NPHP3, SEPTIN2, OSBPL7, TBL3, ZNF746, HECTD4, SZT2, SKP1, TAF4, SSH3, TXNDC9, CHD7, SNRNP200, USP11, TUFT1, SLC26A6, POLR2A, FANCD2, PSMB1, PSMA6, MCOLN3, WDR6, GAPVD1, OTUB2, PCNP, PWWP3A, LDLR, ACBD4, CCDC14, MGST1, RECQL5, AP3M2, ZNF587, FOXK1, GSN, WDR27, BRIX1, CGN, CENPU, TSPAN8, THADA, CCDC57, UBAP2, RTEL1, BOLA2-SMG1P6, CLIC1, TMED7, CCDC93, NPIPB3, FHIP1B, MYH14, AARS1, H2AZ2, NEURL4, CAPZA1, SEPHS2, HNRNPH3, KRT23, SDHD, ANKRD36, DDX51, POGZ, RARS1, F3, TRMU, RAB9A, PPIG, CISD1, OSER1, HOXB5, BICDL2, TSPAN3, BTG1, SPTBN2, SEC11A, MTHFD1, HADH, ATP5PB, FLCN, E4F1, SQOR, CEP131, PFAS, CBX3, POLR1A, TMEM47, EDC4, YJU2B, EIF3H, YJEFN3, ANKRD52, NDUFV2, UBD, GMNN, CORO7, UGT1A6, SRSF3, NOTCH1, VPS13C, PLXNB1, DIP2A, SEC62, SRRT, URB1, UMPS, HIP1R, RPL26, ACTN4, MYOF, WDR97, IL18BP, MED25, TTLL4, PSME2, FBRS, CALCOCO1, ZHX2, RPL7L1, GPR160, ABI1, IFIT3, TSPAN13, IPO4, ATG16L2, SUPT5H, DPYSL2, SDCBP, TCF7L2, PHF8, RNF11, CC2D1A, LYRM2, MYBBP1A, MSN, MAP1B, FASN, LRRC40, ZNF512B, PSMD4, PYGB, ATXN2L, DCAF13, CLASP1, ALG5, GHITM, PDHX, SLC12A4, TMEM59, ITM2A, IGBP1, PBK, THBS1, PPP1R13L, CCNC, COL8A1, TCOF1, C3, USP20, COL18A1, AP3S1, PRDX3, ABCC10, NPIPB5, CCNL2, VRK1, KIF12, VCAN, FBF1, MCTS1, MMADHC, AGAP9, SLC1A5, SLC25A46, STMN1, KLHL17, LAPTM4A, PLCB2, CCNF, RBBP8, BTG3, CISD2, THOC7, CRYZ, ARL1, CYSTM1, CNN2, CCDC120, MPZL2, RTTN, LXN, CBFA2T2, ITGA3, RHEB, HERC1, TEP1, EPCAM, MRTFA, IGF2BP1, MDM4, DNAJB11, YWHAQ, LMF2, SCP2, COX7C, PAQR6, DNAJA1, GTPBP4, NDUFC2, RNF213, CC2D1B, MRPL3, CDH1, ARV1, HS3ST1, RPS27A, SRSF4, EIF4G1, MMP7, HSPE1, INPP5B, TXLNA, PAPSS1, HDAC4, LSM3, CXADR, VBP1, RTKN, SPATS2L, BTAF1, GTF3C1, GGH, KRT8, CXCL5, ATN1, UBE2N, SEC24C, TPCN1, PCNA, IRF3, ELOVL6, ARF1, LAMB2, PHAX, ARHGAP1, CYRIB, TNK1, NDOR1, DVL3, CRELD1, IKBKB, CHCHD1, LENG8, MYCBP, ITM2B, TEPSIN, NPIPA5, TMED5, TMBIM6, ZNF789, INTS11, IGF2R, ARFGAP1, ANAPC13, USP1, EML3, CTDSPL2, MBD2, SSR3, ARPC3, TRAF5, NFX1, HMMR, COPS2, ANP32A, PPIA, COL7A1, CTSC, PDCD11, NXT2, UFC1, SMTN, MRPL22, DARS1, DBF4B, NAT10, ILF3, HMGN2, CCAR2, CLTRN, EIF3E, DHFR, CKS2, MAP3K6, RTL10, DNAH1, CNN3, PRSS53, LTB4R2, HMGB2, MED12, EBNA1BP2, CNOT7, UBE2B, DNHD1, AP5Z1, CCDC144A, SNX4, HOXB6, PRKDC, UCKL1, PRKCG, EPS8L2, UNC45A, RBM3, THRAP3, TNRC6B, PPP1CB, ARHGEF2, SFI1, NEB, STK10, AHNAK2, ZNF267, UBE2D3, ZNF276, SVIL, STAT6, CD59, FLYWCH1, PSMA3, RTN4, PRKCSH, DEK, CRTC2, TAOK2, MUS81, H3-3B, TOMM20, CBX6, TP53BP1, CAV2, JMJD7-PLA2G4B, KMT2A, BCAS2, NBEAL2, BAHD1, EHD2, CARD8, CASP2, MPC2, EVPL, JPT2, HOXB7, RTRAF, FHOD1, PSMC6, SGSM3, RPL23, CSAD, ADI1, UBXN11, ENSA, CAPRIN2, STK26, RNF123, SLC12A7, TIMMDC1, DDX11, ETV5, PTK7, PAIP1, CALM1, DBI, HSP90AA1, RPL7, WNK2, SPP1, CHMP4B, NCOA7, ARAP3, TIPRL, COXFA4, NDFIP1, EEF1B2, MIA3, PTPN23, NDUFB5, BACE2, ITGB4, GNAI3, RHBDF1, CCDC152, SMIM30, PIF1, PSMB7, MKI67, TDP2, RECQL4, PHKA2, MRPL13, UXS1, PPIL2, PHB1, OLA1, NUP35, TMC4, PRPF8, MTMR11, DENND4B, RCC2, CDK1, ANXA2, PPA2, ENY2, ANKZF1, PDPR, ZC3H18, ATP1B3, SPCS1, ANKHD1, GDI1, MSTO1, APIP, WDR91, HDHD3, MRPL47, WDR55, RSL24D1, ESRP2, PRDX4, PRDX1, CDK5RAP3, FN1, LLGL2, LACTB2

Column: mmc1.xlsx-12h_infect_v_12h_mock_SIG-ensembl_gene_id
Caption: Data | Supplemental File 1Lists of differentially regulated genes at each time-point (1–12 h infected vs control)
Genes (221): TM4SF1, APOL2, DNAJA1, NUAK2, IFIT3, CHMP5, DDIT4, CD274, UBA2, EBNA1BP2, IRF7, GBP1, KPNA6, DNM1, RASGRP3, SUB1, OBSL1, PNPT1, PRRC2C, IFI16, OGFR, CXCL11, SMARCC2, NEB, OAS3, MUC1, NAV1, RTP4, ETV7, PTPRR, CIT, TRIM21, NPM1, RPL23, SAMD9L, TRIM69, IQGAP3, EPSTI1, TRIM5, HERC5, USP18, BATF2, TPT1, TRIM34, LAP3, ACKR4, SP140L, SLC15A3, WIPF2, IDO1, CELF1, HIPK2, PLEKHA4, GATAD2A, OAS2, RSL24D1, GBP3, IFIT2, HS3ST1, LAMP3, NMI, STAT1, UBE2L6, B2M, CCT2, RRP12, OASL, GTF2E2, UBA7, IFI35, ZC3H15, NLRC5, POLE, PARP14, PML, DCLRE1C, SPATS2L, IFIH1, EPPK1, PHF11, RIGI, HSPG2, IL1RN, NFKBIA, CYRIB, TRANK1, MYH9, IRF1, DPYSL2, G6PD, GGCX, COL6A1, TRIM22, RSAD2, REC8, SLFN5, MAT2A, DUSP1, RPL27A, CSF1, MX2, SOCS1, UBA1, IFITM3, IFITM1, NAV2, HKDC1, DTX3L, MUC5AC, STAT2, PRR15, COPG1, PRKACA, SHFL, AGO1, RNF213, PLSCR1, TRIM38, ZBP1, DDX60L, PRKD2, LY6E, RPS3A, SPTBN1, PARP9, ADRB2, ARHGAP1, ZC3HAV1, CX3CL1, JUN, ZNFX1, LAMB2, CASP7, ATF3, RBCK1, TMEM140, SECTM1, MX1, CXCL10, SF3B6, DIXDC1, TRIM14, NFIB, BRD4, PDCD10, KCNJ14, IFIT5, APOL6, IL15RA, CDH1, MYBBP1A, PPP2R2A, ISG20, IFI27, NCOA7, ISG15, ENGASE, ADPRS, TUBGCP6, IFIT1, RAP1B, IRF9, THEMIS2, MYD88, PIGR, SP100, NUB1, MRPL3, SAMHD1, IFI44, SP110, TENT5A, TRIM25, SMS, TXNDC9, TPCN1, RNF31, HELZ, N4BP1, NT5C3A, DDX60, IFT122, CASP3, SHISA5, LAMB3, CLTRN, PSAP, MAP1B, MASTL, CMPK2, ADAR, XAF1, ETS2, IFI44L, ARRDC3, GBP4, SAMD9, TNFSF10, APOL1, EIF2AK2, UBC, PLBD2, PPP1R15A, ATP13A1, LGALS9, CLK3, AP1G2, TSKU, PARP12, HERC6, APOL3, RPL27, HELZ2, TYMP, HNRNPDL, ANKHD1, OAS1, IFI6, CRKL, HSH2D, TDRD7

Column: mmc1.xlsx-12h_infect_v_12h_mock_SIG-hgnc_symbol
Caption: Data | Supplemental File 1Lists of differentially regulated genes at each time-point (1–12 h infected vs control)
Genes (226): IRF9, NAV2, MRPL3, UBA7, GTF2E2, ATP13A1, EBNA1BP2, LAP3, PSAP, DDX60L, NT5C3A, IRF1, NCOA7, RAP1B, SAMD9, DCLRE1C, PTPRR, PARP14, ADRB2, OAS1, TRIM38, NEB, CLK3, HSPG2, TSKU, IL15RA, PDCD10, SAMHD1, ISG20, SECTM1, UBA1, TDRD7, OAS3, HKDC1, LAMP3, APOL2, RNF213, UBC, LY6E, HSH2D, PLBD2, LAMB2, TAPBP, ADAR, N4BP1, MASTL, SPATS2L, IFIH1, SMS, MYBBP1A, RIGI, GATAD2A, TPCN1, HERC6, APOL6, DNM1, TRIM25, STAT1, CX3CL1, STAT2, IDO1, IFI27, NMI, ZBP1, GBP3, HNRNPDL, MX2, CASP3, ETS2, SPTBN1, SLC15A3, HELZ, SP110, NUB1, DDIT4, IFIT5, APOL3, HERC5, SHFL, RSL24D1, IFIT2, DUSP1, HIPK2, TAP1, RPL27, CMPK2, IFT122, TRIM14, RTP4, SOCS1, CLTRN, NFIB, MUC1, TXNDC9, PRRC2C, JUN, B2M, BATF2, ZC3HAV1, PRR15, OAS2, TRANK1, XAF1, NLRC5, PRKACA, MUC5AC, IFIT1, OGFR, GBP4, NAV1, HS3ST1, WIPF2, IRF7, OASL, PPP2R2A, TPT1, GBP1, RPL23, RNF31, TRIM5, PRKD2, CSF1, IFI44L, LGALS9, DNAJA1, TRIM21, ETV7, GGCX, SAMD9L, TNFSF10, OBSL1, TRIM22, TM4SF1, MYD88, IFIT3, CELF1, IQGAP3, CCT2, UBA2, CRKL, ACKR4, CYRIB, REC8, IL1RN, CXCL10, CDH1, MAP1B, RSAD2, COL6A1, ZC3H15, PLSCR1, DIXDC1, SLFN5, DPYSL2, DDX60, IFI16, PML, RBCK1, ADPRS, TMEM140, EIF2AK2, KPNA6, CXCL11, KCNJ14, LAMB3, CASP7, SMARCC2, RRP12, PSMB9, SP100, ISG15, TENT5A, IFI35, PNPT1, CD274, ARRDC3, NPM1, BRD4, PHF11, MYH9, TYMP, IFI6, APOL1, EPSTI1, CHMP5, ANKHD1, CIT, TRIM69, IFITM3, PPP1R15A, UBE2L6, RPS3A, PARP12, AGO1, NUAK2, SHISA5, ARHGAP1, AP1G2, PLEKHA4, RASGRP3, COPG1, SF3B6, ZNFX1, USP18, TRIM34, RPL27A, NFKBIA, DTX3L, MAT2A, MX1, POLE, HLA-B, PIGR, ATF3, THEMIS2, IFITM1, G6PD, SP140L, SLC44A4, HELZ2, SUB1, TUBGCP6, IFI44, ENGASE, EPPK1, PARP9
